Gene lists read by software from the paper's tables and supplementary files (Rummagene). Names were converted to human gene symbols, whatever the organism studied; row order is not kept.

Genes (79): AICDA, CCL18, CCL19, CCL2, CCL20, CCL21, CCL3, CCL4, CCL5, CCL8, CCR5, CCR6, CCR7, CD19, CD1D, CD200, CD38, CD3E, CD4, CD40, CD5, CD79B, CD83, CD86, CD8A, CETP, CR1, CR2, CSF2, CTLA4, CXCL10, CXCL11, CXCL13, CXCL9, CXCR3, CXCR5, EIF1AY, FBLN7, FCER2, GFI1, GNLY, GZMB, GZMH, HAVCR2, HLA-A, HLA-B, HLA-C, HLA-DPA1, HLA-DPB1, HLA-DQA1, HLA-DQB1, HLA-DRA, HLA-DRB1, HLA-E, HLA-F, HLA-G, ICOS, IGSF6, IL10, IL1R1, IL1R2, IL2RA, IRF4, LAG3, LAMP3, LAT, MS4A1, PDCD1, PTGDS, RBP5, SDC1, SELL, SGPP2, SH2D1A, SKAP1, STAT5A, TIGIT, TNFRSF17, TRAF6
Column: Table_1.xlsx-Sheet1-ensembl_gene_id; Table_1.xlsx-Sheet1-gene_symbol

Genes (12): CCL2, CCL8, CETP, CR1, CXCL13, GNLY, HLA-DQB1, HLA-F, IL10, IL1R1, LAMP3, SELL
Column: Table_7.xlsx-importance_matrix_sorted-Feature

Paper: PMC10987760
